Paper: PMC4457092
Gene lists read by software from the paper's tables and supplementary files (Rummagene). Names were converted to human gene symbols, whatever the organism studied; row order is not kept.

Column: 13148_2015_Article_92.nxml--Gene_target
Caption: miR-659-3p gene targets were inferred from TargetScan Human v6.**2**  Gene targets of interest of miR-659-3p identified using TargetScan Human V6.2BRAFNRASMAP7MAPK9PIK3C2AFBXW2RICTORFGF12FGF18RAC1PARP16TP53INP1CDK19ABCC1
Genes (14): FBXW2, NRAS, ABCC1, CDK19, TP53INP1, BRAF, MAP7, RICTOR, FGF18, RAC1, PARP16, FGF12, MAPK9, PIK3C2A
